Paper: PMC6887577
Source: Rummagene, which extracts columns of genes from supplementary tables. Genes are given as human symbols even where the study used another organism, and not in the table's order.

Column: oncotarget-10-6781-s003.docx-0-Gene_Symbol
Caption: Plates (BioRad, Hercules, USA-CA) containing primer sets for 86 target genes, 5 reference genes (**Supplementary Table 2**)
Genes (92): MYC, CD248, IFNGR1, PTPRC, CD86, NT5E, ITGAM, PDGFRB, SPI1, EGFR, MRC1, CDH5, LYVE1, DLL4, PECAM1, CXCR4, FGFR2, LEPR, IGF2R, GATA6, FLT4, WNT5B, PDPN, ITGAL, RGS5, TNFRSF11A, ITGB5, PROX1, TIE1, POU5F1, MCAM, DKK1, B2M, CD34, CD163, WNT3, JAG2, GAPDH, WNT11, CD68, KDR, STAT6, ITGAV, HPRT1, MAFB, ITGB1, IGF1R, FZD9, ALCAM, FCGR1A, RPL13, SALL4, POMT1, ACTB, HIF1A, DES, ITGAX, FZD1, LDLR, STAT1, PPARG, EMCN, NES, MYB, IL4R, JAG1, CX3CR1, ITGA6, MMP8, CSF1R, ITGA1, ACTA1, CSPG4, ITGB2, RUNX1, FOXF1, FBXO15, PDGFRA, CTSK, MMP7, MMP9, RUNX2, CEBPB, SOX15, ITGA5, SOX9, VWF, NANOG, CXCL12, TEK, SPP1, CSF2RA
